Paper: PMC13762447
Gene lists read by software from the paper's tables and supplementary files (Rummagene). Names were converted to human gene symbols, whatever the organism studied; row order is not kept.

Column: v1.xml-Table_1-Biomarker
Genes (7): MET, ERBB2, EGFR, BRAF, PDGFRA, FGFR3, KRAS
